Paper: PMC12465895 (part 1 of 4)
Source: Rummagene, which extracts columns of genes from supplementary tables. Genes are given as human symbols even where the study used another organism, and not in the table's order.

Column: 40659_2025_641_MOESM5_ESM.xlsx-S14_TG_Set_1_Down_14-Table_S14_Target_genes_derived_from_Mienturnet_database_for_DA_miRNAs_derived_from_set_1_down
Genes (2015): AASDHPPT, AATF, ABCB1, ABCB10, ABCE1, ABCF2, ABL1, ABRACL, ABRAXAS2, ABT1, ACAA2, ACER2, ACER3, ACOT12, ACP1, ACP2, ACSL4, ACTC1, ACTL8, ACTN4, ACVR1, ACVR2A, ADAM12, ADAM9, ADAP2, ADIPOR2, ADO, ADORA2B, ADPGK, ADPRHL1, ADRB1, AEN, AFF4, AFG2A, AGAP1, AGBL3, AGGF1, AGO1, AGO2, AGPAT5, AGTRAP, AHCTF1, AIMP1, AK2, AKAP12, AKAP17A, AKIRIN1, AKR1A1, AKT1, AKT2, AKT3, ALDH16A1, ALDH1B1, ALDH9A1, ALG10B, ALG9, AMBRA1, AMER1, AMFR, AMZ1, ANAPC5, ANG, ANGPTL3, ANKRA2, ANKRD11, ANKRD13C, ANKRD17, ANKRD26, ANKRD42, ANKZF1, ANO3, ANPEP, ANTXR2, ANXA1, AP1G1, AP2A1, AP2S1, AP3S1, APC, APEH, APLP2, APOE, ARF6, ARG1, ARGFX, ARHGAP39, ARID3A, ARL14, ARL15, ARL17B, ARL2BP, ARL4C, ARL6IP1, ARL6IP4, ARPC5, ARPP19, ARRB1, ASB3, ASCC3, ASXL2, ATAD5, ATCAY, ATF1, ATF3, ATF7IP, ATG12, ATG2B, ATG5, ATL2, ATL3, ATM, ATOX1, ATP1A1, ATP1B3, ATP2A2, ATP6V0E2, ATP6V1B2, ATP6V1C1, ATP8A2, ATP8B3, ATRX, ATXN10, AVEN, AVL9, AZIN1, AZIN2, B2M, B4GALT1, B4GALT5, BAAT, BACE1, BACH2, BAG4, BAHD1, BAMBI, BAX, BAZ1B, BBC3, BBS10, BCKDHA, BCL11A, BCL11B, BCL2, BCL2L11, BCL9, BDNF, BDP1, BECN1, BEND3, BEND5, BFAR, BHLHE41, BICD1, BLMH, BLOC1S6, BLTP3A, BMS1, BNIP3L, BRCA1, BRD1, BSDC1, BTBD1, BTBD7, BTD, BTF3, BTF3L4, BTG2, BTLA, BTN3A3, BUB1, C1D, C1QBP, C1QTNF3, C1QTNF6, C2CD5, C6, CABIN1, CACNA1E, CACNB1, CAD, CADM3, CAMK2B, CAMK4, CAMKV, CAMSAP1, CAMSAP3, CAND1, CAPN2, CARS1, CARS2, CASP3, CASP8, CAST, CAT, CAV2, CAVIN3, CBFB, CBR1, CBX1, CBX2, CBX3, CC2D2A, CCAR1, CCDC117, CCDC25, CCDC38, CCDC59, CCDC71L, CCDC80, CCDC83, CCDC86, CCN1, CCNA2, CCND2, CCNE1, CCNE2, CCNF, CCNL1, CCNT2, CCPG1, CCR4, CCSAP, CCT4, CCT6A, CD164, CD274, CD276, CD2AP, CD300LB, CD44, CD46, CD99, CDC123, CDC20, CDC23, CDC37L1, CDC42, CDC42SE1, CDC5L, CDC7, CDC73, CDCP1, CDH1, CDH2, CDK13, CDK17, CDK5R1, CDK6, CDK7, CDKL2, CDKN1B, CDT1, CDV3, CEBPG, CECR2, CELF1, CELSR3, CEMIP2, CEP192, CEP350, CEP55, CEP68, CEP72, CEPT1, CFAP91, CFDP1, CGGBP1, CGN, CHD1, CHIC2, CHMP2A, CHST11, CHST15, CHTOP, CIAO2A, CIRBP, CKAP5, CLCC1, CLDN23, CLDN9, CLEC12B, CLEC4D, CLK1, CLPTM1, CLSTN1, CLSTN2, CMTM4, CNBP, CNDP2, CNEP1R1, CNOT4, CNOT6, CNOT6L, CNOT9, CNP, CNPY4, COG2, COG8, COL10A1, COL15A1, COL1A2, COL21A1, COL3A1, COL4A1, COL4A2, COL4A5, COL5A2, COL6A2, COL7A1, COLEC10, COLEC12, COMMD2, COPS7A, COPS7B, COPS8, CORO1C, COX10, COX17, COX6A1, COX7A2L, COXFA4, CPEB4, CPNE8, CPOX, CPSF1, CPSF3, CPSF4, CRAMP1, CREB5, CREBL2, CREBZF, CREG1, CREM, CRK, CRNKL1, CRYBG1, CSDE1, CSNK1A1, CSNK1G1, CSNK1G2, CSNK1G3, CSRNP2, CSRP2, CTNNB1, CTNNBIP1, CTNND1, CTPS1, CTSL, CUEDC2, CWC25, CXCL11, CXCL5, CYP24A1, CYP4V2, DAG1, DAGLB, DARS2, DBF4, DBN1, DCAF12, DCAF16, DCAF4L1, DCAF5, DCBLD2, DCTN4, DCUN1D1, DDAH1, DDB1, DDIT4, DDX10, DDX19A, DDX21, DDX39B, DDX42, DDX50, DDX55, DECR1, DEK, DENND4B, DENND5A, DENND6A, DEPDC1, DEPTOR, DERL1, DESI1, DGCR8, DGKH, DHPS, DHX33, DHX36, DHX40, DHX8, DICER1, DIDO1, DLC1, DLG3, DLGAP5, DNAAF5, DNAJA1, DNAJA4, DNAJB1, DNAJC2, DNAJC21, DNAJC27, DNAJC3, DNAJC30, DNAJC8, DNASE2, DNMT1, DNMT3A, DNMT3B, DOCK3, DOCK7, DOT1L, DPY19L1, DPY19L3, DPYSL5, DROSHA, DSC2, DSEL, DSG2, DSP, DSTYK, DTL, DUS3L, DUSP2, DUSP8, DYNC1LI1, DYNLT1, DYNLT3, DYRK1A, DYRK3, E2F2, ECH1, ECHS1, EDC3, EDRF1, EED, EEF1A1, EEF1D, EEF2, EEIG2, EFHD2, EFL1, EFNA3, EFR3B, EGFR, EIF1, EIF2A, EIF2B1, EIF2B4, EIF3B, EIF3C, EIF3G, EIF4G2, EIF5, ELAPOR2, ELF2, ELK1, ELL2, ELMOD2, ELOVL5, EMB, EMC2, EMC3, EMC8, EML4, EMP1, ENPP2, ENPP4, ENPP5, ENTPD1, ENTPD4, ENTPD5, EOGT, EP300, EPB41, EPB41L4B, EPG5, EPGN, EPHA2, EPHX2, ERCC3, ERCC8, EREG, ERG, ERI1, ERI2, ERLIN1, ERN1, ERP44, ESR2, ESRRA, ESYT1, ETNK1, ETS1, ETS2, ETV6, EXOC2, EXOC5, EXOG, EXOSC10, EXT1, EYA2, EZH2, EZR, FAAP100, FAF2, FAHD2A, FAM107B, FAM117B, FAM177A1, FAM193A, FAM217B, FAM47E, FAM53C, FAM81B, FAM8A1, FAM91A1, FANCF, FANCL, FASN, FBLN1, FBN1, FBN2, FBXL3, FBXL5, FBXO40, FBXO42, FBXO45, FBXO47, FBXO5, FCHO2, FDX1, FEM1B, FGA, FGB, FGF2, FGFR2, FGG, FIBP, FICD, FIGN, FIZ1, FJX1, FKBP14, FKBP15, FKTN, FLCN, FLT1, FMNL3, FNDC3B, FNIP1, FNIP2, FOCAD, FOS, FOXA1, FOXA2, FOXD1, FOXG1, FOXK2, FOXL2, FOXM1, FOXN2, FOXN3, FOXO1, FOXP1, FOXP4, FOXRED2, FPGT, FRAT1, FRAT2, FREM2, FRG1, FRK, FRS2, FRY, FSCN1, FUCA1, FUNDC2, FUT4, FXN, FXR1, FXR2, FYCO1, FYTTD1, FZD4, FZD5, FZD6, G2E3, G3BP1, G6PC2, GAB1, GAB2, GABARAPL2, GABRA2, GABRG1, GALNT1, GALNT10, GALNT7, GAPDH, GAREM1, GAS2L3, GATAD2B, GATC, GBP2, GCC2, GCK, GCLC, GCSAM, GCSAML, GDNF, GDPD1, GEM, GFPT2, GGA3, GGCT, GGPS1, GIGYF1, GINS1, GJA1, GK5, GLCE, GLDN, GLG1, GLIPR1, GLMN, GLO1, GLRX, GLRX3, GMDS, GMFB, GNA13, GNAI1, GNAI2, GNAL, GNAS, GNB4, GNE, GNG12, GNG2, GNG5, GNL1, GOLGA1, GOLGA4, GOLGA7, GOLGA8B, GOLIM4, GOLM2, GPC5, GPD2, GPR75-ASB3, GPR78, GPRC5A, GRAMD2B, GRIK5, GRM3, GSK3B, GSTO1, GTF2E2, GTF2H1, GTF2H2, GTF2H2C, GTF3C4, GUCD1, GUCY1A2, GUCY1B1, GXYLT1, H1-0, H1-1, H1-2, H1-4, H2AZ1, H2BC11, H2BC12, H2BC17, H3C15, H6PD, HABP4, HADH, HAGH, HAT1, HAUS6, HBEGF, HCAR1, HCAR2, HDAC1, HDGF, HDHD3, HECTD1, HECW1, HELZ, HEMK1, HES2, HGF, HHIPL1, HHLA2, HIC2, HIF1A, HINT3, HIVEP3, HK1, HLA-B, HMGA2, HMGCR, HMGCS1, HMGXB4, HMOX2, HNF4G, HNRNPA1, HNRNPA1L2, HNRNPC, HNRNPH1, HNRNPL, HNRNPM, HNRNPR, HNRNPU, HOXA11, HPSE, HRH4, HS3ST1, HSD17B12, HSP90AB1, HSPA13, HSPA5, HSPA6, HSPE1-MOB4, HUWE1, HYCC1, HYCC2, HYPK, ID2, ID3, ID4, IDH1, IER3IP1, IER5, IFNAR2, IFNE, IFNG, IFNGR2, IFRD1, IFRD2, IFT70A, IGF2BP3, IGFBP1, IKBIP, IKBKB, IKZF2, IL12RB2, IL1A, IL21R, ILF3, INPP5F, INSIG1, INTS11, INTS6, INTU, IP6K3, IQCB1, IREB2, IRF2, IRF2BP2, ISG20L2, ITGA3, ITGA5, ITGA6, ITGB1, ITGB3, ITGB4, ITGB8, ITM2B, ITPKB, ITPRIP, ITPRIPL2, ITSN2, JADE2, JADE3, JAK1, JCAD, JDP2, JMJD1C, JOSD1, JPT2, JUN, JUNB, JUND, JUP, KBTBD2, KBTBD6, KCNJ6, KCNK10, KCNN1, KCNN3, KCNN4, KCTD12, KCTD15, KCTD5, KCTD6, KDM3A, KDM3B, KDM4C, KDM5B, KDM6B, KDR, KIAA1549, KIAA1549L, KIAA1671, KIDINS220, KIF11, KIF14, KIF18B, KIF21A, KIF5B, KIF6, KIT, KLF10, KLF14, KLF4, KLF9, KLHDC10, KLHDC3, KLRD1, KMT2A, KMT2C, KMT5A, KMT5C, KNSTRN, KPNA1, KPNA2, KPNA4, KPNA6, KPNB1, KRAS, KREMEN1, KRT222, KRT3, KRT6B, KRT7, KRT77, KRT85, KRTAP5-6, KRTAP5-9, KY, LAIR1, LAMC1, LAMC2, LAPTM4A, LARP1, LARP4, LARP4B, LBP, LBR, LCLAT1, LCOR, LCP1, LDHA, LDHD, LDLR, LHFPL2, LIF, LIFR, LIG3, LIMA1, LIMCH1, LIMS1, LIN28B, LIN54, LIN7C, LLGL1, LMBR1L, LMNB1, LMNB2, LNPEP, LOX, LPCAT1, LRCH1, LRP6, LRPAP1, LRRC2, LRRC41, LRRC42, LRRC8B, LRRC8C, LRRC8D, LRRFIP1, LRRN1, LSM1, LSM12, LSM14A, LSM3, LSS, LTN1, LUC7L2, LVRN, LY6K, LYPLAL1, MACF1, MAK16, MALT1, MAML1, MAN1A2, MAN2B1, MAP1B, MAP1LC3B, MAP1LC3B2, MAP2K3, MAP3K21, MAP3K4, MAP4K4, MAP7D1, MAPK1, MAPK14, MAPK8, MAPK9, MAPKBP1, MARCHF4, MARCHF5, MARCHF6, MARCKSL1, MAST3, MAT2A, MATCAP2, MATR3, MAVS, MAZ, MBNL2, MBNL3, MBTD1, MCCC2, MCL1, MCOLN2, MDH1, MDM4, MDN1, ME3, MEAF6, MEAK7, MECP2, MED10, MED13, MED15, MED29, MED4, MED6, MED8, MEF2A, MEGF9, MESD, MET, METTL15, METTL21A, MFAP2, MFAP3, MFF, MGAT4A, MGMT, MGST2, MIA3, MIB1, MIDEAS, MIER3, MINDY2, MKRN3, MLEC, MLF2, MLH1, MLH3, MLLT11, MLXIP, MMAB, MMP15, MMP16, MMP2, MMP24, MMS19, MOB1A, MOB3A, MOB3B, MOB4, MOGAT1, MON1B, MORC3, MORF4L1, MORF4L2, MOSPD2, MPDU1, MPP2, MRE11, MRFAP1, MRM3, MRO, MRPL28, MRPL42, MRPL45, MRPS15, MRPS21, MRPS5, MRTFB, MSANTD4, MSH6, MSL2, MSL3, MT-ATP6, MT-CO1, MT-CO3, MT-CYB, MT-ND5, MTA2, MTDH, MTF2, MTHFD2, MTMR7, MTMR9, MTOR, MTR, MTRF1L, MTSS2, MTX3, MXD1, MYBL2, MYC, MYCN, MYLIP, MYO10, MYO19, MYO1B, MYO3A, MYORG, MYSM1, MZT1, MZT2B, N4BP2, NAA10, NAA15, NAA40, NACC2, NAP1L1, NAPG, NASP, NBPF1, NBPF10, NBPF11, NBPF12, NBPF14, NBPF15, NBPF3, NCAM1, NCAPD2, NCAPD3, NCEH1, NCMAP, NCOA3, NCSTN, NDE1, NDEL1, NDFIP1, NDUFA12, NDUFA2, NDUFA7, NDUFAF1, NDUFB6, NDUFV3, NEDD4L, NEDD9, NEK2, NEMP2, NENF, NEUROD1, NFAT5, NFATC3, NFKBIA, NFKBID, NFU1, NGLY1, NHERF2, NHSL2, NHSL3, NIBAN2, NID1, NIFK, NIN, NIP7, NKIRAS2, NLK, NMT1, NOL10, NOL8, NOP14, NOTCH1, NPR3, NPTN, NR2F2, NR2F6, NR4A3, NR6A1, NRBP1, NRP1, NSD1, NSRP1, NT5C1B, NT5C2, NT5C3A, NT5E, NTRK2, NTRK3, NUAK1, NUCB1, NUCLEOLIN, NUDT13, NUFIP2, NUMB, NUP42, NUP50, NUP62, NUP98, NVL, NXN, NXT1, OCIAD2, OGDH, OGFOD1, OIP5, OLFML2A, OPHN1, ORAI1, ORC5, OSBPL8, OTUD4, OTULIN, P2RX7, P3H1, P4HA2, PABPC1, PABPC4, PAFAH1B2, PAICS, PAIP1, PAIP2, PAK1IP1, PAK4, PAK5, PALM2AKAP2, PAQR5, PAWR, PBRM1, PCDH10, PCGF1, PCGF5, PCMTD2, PCNA, PCNP, PCNT, PCSK2, PDAP1, PDCD10, PDCD5, PDCL, PDE11A, PDE7A, PDGFRB, PDHX, PDIA6, PDLIM7, PDPK1, PEDS1, PEDS1-UBE2V1, PEG10, PER2, PES1, PEX11B, PGAM1, PGGT1B, PGK1, PGM1, PGM3, PGPEP1, PHACTR2, PHC3, PHEX, PHF10, PHF13, PHF8, PHIP, PHLDA2, PHLDB2, PHTF2, PICALM, PIGG, PIGS, PIK3C2A, PIK3C2B, PIK3CD, PIK3R2, PIM3, PIP4K2B, PKIA, PKM, PKP2, PLA2G4A, PLA2G4D, PLAAT3, PLAAT4, PLAG1, PLAGL2, PLCE1, PLEKHA2, PLEKHG4, PLEKHH2, PLEKHM3, PLEKHO2, PLIN2, PLIN3, PLPP4, PLS1, PLS3, PLSCR1, PLXNA1, PLXNB2, PMEPA1, PNMA1, PNMA2, PNP, PNPLA3, PNPO, PNRC1, PODXL, POGLUT3, POLA2, POLD3, POLE3, POLL, POLR1B, POLR1G, POLR2B, POLR2C, POLR2D, POLR3E, POLR3H, PON2, POTED, PPA1, PPARD, PPARGC1B, PPCS, PPHLN1, PPID, PPIG, PPIP5K2, PPL, PPM1B, PPM1D, PPM1F, PPOX, PPP1CC, PPP1R10, PPP1R12A, PPP1R13B, PPP1R14C, PPP1R15B, PPP1R2, PPP2R1B, PPP2R2A, PPP2R2B, PPP2R5C, PPP3CA, PPP3CB, PPP3R1, PPP4R2, PPP4R3A, PPRC1, PPT1, PPTC7, PPY, PRDM1, PREPL, PRKAA1, PRKAB2, PRKAG1, PRKAR1A, PRKCD, PRMT1, PRNP, PROCA1, PRP4K, PRPF19, PRPF38A, PRPF40A, PRPF8, PRPSAP1, PRR3, PRRT2, PRSS21, PSAT1, PSMA2, PSMD13, PSMD2, PSMD3, PSMD4, PSMD7, PSMD8, PSMD9, PSME1, PSME3IP1, PSME4, PSMF1, PTAR1, PTBP2, PTGES3, PTGFRN, PTGS2, PTMS, PTP4A1, PTPMT1, PTPN13, PTPN6, PTPN9, PTPRK, PTRH1, PTTG1, PUM1, PUM3, PURB, PURG, PYCR2, PYROXD1, QKI, QRFPR, QRICH1, QTMAN, R3HDM4, RAB10, RAB11A, RAB12, RAB14, RAB21, RAB27B, RAB2A, RAB30, RAB31, RAB34, RAB35, RAB38, RAB3GAP1, RAB3IP, RAB40C, RAB6A, RACK1, RAD23B, RAET1L, RAF1, RAG1, RALA, RALGDS, RALY, RAN, RANBP1, RANBP10, RANBP2, RAP1B, RAPH1, RARS2, RASGRP3, RASSF1, RBBP7, RBFOX1, RBFOX2, RBM10, RBM27, RBM34, RBM43, RBM5, RBM8A, RBMS1, RBMS2, RBMS3, RBPJ, RCAN3, RCC1L, RDX, RECK, RECQL, REEP5, RELA, RETREG2, RETSAT, REV3L, REXO1, REXO4, RFK, RFT1, RFX7, RGMB, RGR, RGS17, RHBDD1, RHOB, RHOF, RIF1, RIMS3, RIMS4, RIOK3, RNASEH1, RNASEL, RND3, RNF111, RNF113A, RNF122, RNF135, RNF138, RNF141, RNF146, RNF149, RNF167, RNF19A, RNF2, RNF217, RNF220, RNF38, RNF4, RNF6, RNPEP, ROCK2, RPA1, RPA2, RPF2, RPH3AL, RPL14, RPL18A, RPL22, RPL24, RPL27, RPL27A, RPL29, RPL32, RPL36, RPL4, RPL5, RPL9, RPLP0, RPLP1, RPN2, RPP14, RPP40, RPRD1A, RPRD1B, RPS17, RPS2, RPS21, RPS24, RPS26, RPS3, RPS4X, RPS7, RPUSD4, RRAD, RRM2, RRP15, RRP1B, RSL1D1, RSRC1, RSRC2, RSU1, RTL6, RTP4, RUBCNL, RUNDC1, RUNX2, RYBP, S100PBP, SACS, SAE1, SAMD15, SAMD4B, SAMD9, SAMHD1, SAMTOR, SAP30BP, SASH1, SAT1, SAT2, SBF1, SCAF1, SCAF11, SCFD1, SCGB2A2, SCIMP, SCML2, SCP2, SCRIB, SCYL1, SCYL3, SDC3, SDCBP, SDE2, SEC11A, SEC11C, SEC23A, SEC24A, SEC24B, SEC31A, SEC61A2, SEC62, SECISBP2L, SELENOI, SELENOT, SEMA6A, SENP2, SEPTIN11, SEPTIN7, SEPTIN8, SEPTIN9, SERP1, SERPINA12, SERPINB5, SERPINC1, SERPINE1, SERPINE2, SERPINH1, SETD2, SETD3, SETD5, SETD6, SETD7, SF1, SF3B3, SFT2D2, SFXN1, SGCD, SGK1, SGPL1, SGSH, SGTA, SH3BP5, SH3D19, SH3GL1, SH3GLB1, SH3PXD2A, SH3TC2, SHC2, SHMT2, SHROOM3, SIGLEC14, SIGLEC9, SIKE1, SIN3B, SINHCAF, SIRT1, SIX4, SKIDA1, SKP2, SLAIN2, SLC12A2, SLC12A4, SLC13A4, SLC15A4, SLC16A1, SLC1A1, SLC1A2, SLC25A13, SLC25A37, SLC26A7, SLC28A1, SLC29A1, SLC29A2, SLC2A14, SLC30A1, SLC30A10, SLC30A4, SLC30A6, SLC30A7, SLC33A1, SLC35C1, SLC35E3, SLC35F5, SLC35G2, SLC38A1, SLC38A2, SLC38A5, SLC38A7, SLC38A9, SLC39A10, SLC44A1, SLC4A1, SLC4A10, SLC4A1AP, SLC4A7, SLC6A6, SLC7A5, SLC7A6, SLFN5, SLITRK4, SLTM, SMAD1, SMAD3, SMAD4, SMAD5, SMARCA1, SMARCA2, SMARCA5, SMARCC2, SMCHD1, SMCR8, SMN1, SMN2, SMURF2, SMYD4, SNAI1, SNRNP27, SNRNP35, SNRNP40, SNX24, SNX3, SNX6, SOAT1, SOBP, SOCS1, SOCS3, SOD2, SON, SOS2, SOWAHC, SOX12, SOX4, SP1, SP4, SPARC, SPCS3, SPECC1, SPECC1L, SPEN, SPIN4, SPIRE1, SPRED2, SPRTN, SPRYD7, SPTLC1, SPTY2D1, SREK1IP1, SRGAP2, SRP19, SRP54, SRPK1, SRPRA, SRRM2, SRSF10, SRSF11, SRSF2, SRSF3, SRSF6, SRSF7, SRSF9, SS18L1, SSR2, ST13, ST3GAL5, STAG2, STARD8, STAU1, STC2, STK11, STK24, STK25, STK35, STK38, STMN1, STMP1, STOX2, STRIP1, STRN, STUB1, STX12, STX16, STX7, STXBP4, SUCLA2, SULT1C4, SUMO1, SUMO2, SUPT16H, SURF2, SYNGR2, SYPL1, SYT2, TAB1, TAB2, TAB3, TACR3, TADA3, TAF1C, TAF1D, TAF4B, TANK, TAOK1, TAPBP, TARBP1, TARDBP, TARS3, TBC1D10B, TBC1D19, TBC1D4, TBC1D8, TBC1D9B, TBCA, TBCB, TBK1, TBPL1, TCOF1, TCP1, TDG, TEF, TELO2, TENT4B, TERF2IP, TES, TESPA1, TET1, TET2, TEX15, TEX261, TEX35, TFAM, TFAP2B, TFAP2C, TFDP1, TGFA, TGFBI, TGFBR3, TGIF1, TGIF2, TGM2, THAP2, THBS1, THEM4, THOC1, THOC5, THUMPD1, TIAL1, TIAM1, TICAM2, TIMM17A, TIMM44, TIMM9, TIPRL, TLCD3A, TLE4, TLX3, TM4SF5, TM9SF1, TMCC2, TMED1, TMED2, TMED3, TMED5, TMED7, TMEM106B, TMEM11, TMEM132A, TMEM135, TMEM158, TMEM161B, TMEM18, TMEM183A, TMEM184C, TMEM186, TMEM192, TMEM237, TMEM242, TMEM59, TMEM64, TMEM87A, TMPO, TMPRSS15, TMTC3, TNFAIP2, TNFRSF10A, TNFRSF10B, TNFRSF10D, TNFSF13B, TNPO3, TNRC18, TNRC6A, TOM1, TOMM5, TOP1, TOP2A, TOR1AIP2, TP53, TPBG, TPI1, TPM1, TPR, TPRG1L, TRA2B, TRAM2, TRAP1, TRAPPC10, TRIM2, TRIM23, TRIM28, TRIM37, TRIM42, TRIM59, TRIO, TRIP10, TRIP12, TRMT13, TRRAP, TSEN15, TSPAN3, TSPYL1, TSPYL4, TSR1, TTI2, TTPAL, TTYH1, TUBA1A, TUBA1B, TUBB2A, TUBB2B, TUBB3, TUBB4B, TUFM, TULP4, TWF1, TWIST1, TXN2, TXNDC5, TXNRD1, U2SURP, UAP1, UBE2D1, UBE2D3, UBE2E2, UBE2E3, UBE2H, UBE2K, UBE2Q1, UBE2V1, UBE3C, UBL3, UBN1, UBXN1, UBXN2B, UBXN4, UBXN6, UCK2, UFM1, UGDH, UGT2B17, UGT8, UHMK1, UHRF2, ULBP2, ULK1, UNC13A, UNC5C, UPF1, UQCRFS1, URM1, USE1, USP16, USP19, USP36, USP37, USP5, USP9X, UTP11, UTP15, UTP25, UTP6, VAMP3, VAPA, VASH1, VAV3, VCAM1, VCF1, VEGFA, VEZT, VGLL4, VHL, VIM, VKORC1L1, VPS13B, VPS13C, VPS33A, VPS36, VPS37A, VPS41, VPS45, VTA1, VWA8, VWC2L, WDFY2, WDR11, WDR12, WDR17, WDR26, WDR33, WDR62, WDR74, WDR75, WDR82, WFDC6, WHR1, WLS, WNK2, WNK3, WNT4, WNT5A, WSB2, WWTR1, XBP1, XK, XPO1, XPO7, XPOT, XRCC1, XRCC2, XRN2, YAE1, YAP1, YARS1, YBX3, YES1, YKT6, YRDC, YTHDC1, YTHDF1, YWHAE, YWHAG, YWHAH, YWHAQ, YWHAZ, YY2, ZBTB10, ZBTB21, ZBTB24, ZBTB33, ZBTB34, ZBTB38, ZBTB39, ZBTB4, ZBTB5, ZC3H12C, ZC3H15, ZC3H8, ZCRB1, ZDHHC20, ZDHHC24, ZDHHC6, ZEB1, ZFAND5, ZFHX3, ZFHX4, ZFP36L1, ZFP36L2, ZFP90, ZFP91, ZFPL1, ZFPM1, ZFX, ZHX1, ZIC5, ZMAT2, ZMAT3, ZMPSTE24, ZMYND8, ZNF106, ZNF134, ZNF148, ZNF200, ZNF214, ZNF224, ZNF227, ZNF256, ZNF257, ZNF264, ZNF268, ZNF286A, ZNF324, ZNF324B, ZNF333, ZNF367, ZNF384, ZNF418, ZNF45, ZNF507, ZNF512B, ZNF516, ZNF543, ZNF578, ZNF583, ZNF585B, ZNF587B, ZNF609, ZNF610, ZNF629, ZNF638, ZNF652, ZNF654, ZNF699, ZNF700, ZNF711, ZNF736, ZNF763, ZNF770, ZNF772, ZNF793, ZNF80, ZNF850, ZNRF1, ZSCAN16, ZSCAN29, ZXDB
